Source: Rummagene, which extracts columns of genes from supplementary tables. Genes are given as human symbols even where the study used another organism, and not in the table's order.

Genes (404): ABCA1, ABCC8, ABO, ACAA1, ACAD8, ACSL3, ACVR1, ADGRB1, AGO2, AGT, AKT1S1, ALDH1A3, ALKAL2, ALOX12, ALOX12B, ANAPC11, ANAPC2, ANGPT2, ANXA13, APOC3, ARG1, ARHGAP28, ARHGAP4, ASH1L, ASIP, ASPDH, ATF5, ATP2B1, ATP5F1D, BANK1, BCL10, BCL6, BCO1, BDKRB1, BLZF1, BMP4, BMP7, BMPR1A, BOLL, BPTF, CACNA1A, CACNB1, CACNG4, CACNG7, CAPN3, CARTPT, CBL, CCDC125, CCN1, CCNA1, CD244, CD27, CD36, CD4, CDC26, CDC42, CELF6, CEP192, CFHR5, CHD7, CHTOP, CLASP1, CLASP2, CLEC16A, CLEC3B, CLEC7A, COQ5, CORO1B, CPLX3, CSPP1, CTNNA3, CXCL9, CXCR2, CYB5R2, CYP7B1, DACT1, DAGLB, DCP1B, DDIT4, DDX25, DNAAF5, DNM2, DPH3, DRD2, DUSP26, DVL1, DYSF, ECHDC2, EDN1, EDN3, EIF4A2, ELAPOR1, ENG, EPHA7, EPHB2, EPHX2, EPX, ERCC1, EREG, ESPN, ETV5, F2RL1, FABP3, FABP7, FAM9C, FANCB, FARP2, FCGR2B, FCHSD1, FGFR4, FLCN, FOXH1, FOXJ1, FOXL2, FOXM1, FZD9, GABRG3, GAK, GAS2, GBX1, GDF9, GH2, GHR, GLRX2, GPD2, GPR4, GREM1, GRHL2, GRIN2C, GRM5, GSS, GSTO1, GSTP1, H3C7, HAMP, HAS2, HBA2, HCRT, HDAC1, HDAC7, HELT, HIPK2, HLA-DQB1, HLA-G, HMGB2, HMGCL, HMGCR, HNRNPD, HNRNPK, HOXA10, HOXA7, HRAS, HSD17B4, HSF1, HTT, HYAL1, HYAL2, HYLS1, IFNK, IFT52, IKBKE, IKBKG, IL12B, IL12RB1, IL12RB2, IL18RAP, IMPACT, IMPDH2, IQSEC2, IRAK1, ITGAM, ITGB1, ITGB1BP1, ITGB2, ITIH3, JCHAIN, JPH2, KARS1, KAT2B, KCNA1, KCNA2, KCNC4, KCND2, KCNG3, KCNH2, KCNN4, KDM4A, KIDINS220, KIFC3, KLK7, KNG1, KRT10, KRT23, LAMTOR1, LEO1, LEP, LLGL1, LLPH, LMOD3, LPIN2, LPIN3, LRFN3, LRP1, MAK, MAP3K20, MAP3K3, MAPKAPK2, MAPKBP1, MDH1, MDM4, MED25, MEF2A, MKKS, MMRN1, MRM1, MRNIP, MRPL15, MSH6, MSTN, MSTO1, MT1M, MTM1, MUC20, MYOZ1, MYRF, NAA80, NAP1L4, NCOR1, NDST3, NDUFA13, NEDD4, NFYA, NGF, NGFR, NKD1, NME3, NOS1, NOTCH1, NOX1, NPFF, NPPC, NRG1, NSUN2, NTN1, NTRK1, NTRK2, NUCKS1, OPRL1, OR2A25, OR2H1, OR4D11, OR4K2, OR4Q2, OR6B2, OSGIN1, OVOL2, P2RX1, P2RX7, PAFAH1B1, PARP16, PCDH12, PERP, PF4V1, PHKB, PICK1, PIGR, PIK3R2, PIP4K2A, PIP5K1A, PKD2, PKD2L1, PKD2L2, PKP4, PLCG1, PLXNA3, PMAIP1, POLR2H, POU4F2, PPP2R2A, PPP3CA, PPP3CB, PRKAA1, PRKAG3, PRKAR2B, PRKCE, PRKCH, PRMT1, PRX, PSMD3, PSMD8, PSMF1, PTEN, PTGER2, PTGS1, PTK2B, PTK6, PTPN11, PTPN3, PTPRB, PTPRC, PTPRO, PXN, PYDC1, PYGO2, QDPR, RAB20, RAB3A, RAB3GAP1, RAD51B, RARG, RBFOX2, RBM25, RECK, RELA, RFX3, RGS4, RICTOR, RIPK1, RNF168, RNF19A, RNF6, RPL26, RPL36, RPL7, RPS6KB1, RRN3, RRP7A, RSU1, S100A9, SALL4, SAMD5, SARM1, SCRIB, SEC14L1, SECISBP2, SEMA3D, SEMA6A, SETD7, SETX, SGPL1, SGTA, SH3PXD2B, SHC3, SHKBP1, SIAH1, SIRT4, SLC10A2, SLC6A9, SMAD7, SNCA, SNRNP25, SNX10, SOCS1, SOCS5, SOHLH2, SOX10, SP3, SPRR2D, SPSB2, SPTBN1, SRF, SRY, STX2, SUPV3L1, SWI5, TCAF1, TCF15, TCHP, TEX12, TGFB2, TGFBR2, THEM5, TLR2, TMEM38A, TMT1A, TNF, TNFAIP8, TPST1, TPX2, TRAF4, TREM2, TRIM41, TSC1, TSPAN17, TTBK1, UBB, UBR1, UGT1A1, USP40, USP5, VAMP1, WDR1, WDTC1, WIPF3, WNT3A, WNT7B, XCL1, XIAP, YOD1, ZAP70, ZBTB38, ZNF16, ZP3, ZYX
Column: bt-30-1-98-supple2.xlsx-GO_BP-Unnamed_325

Genes (402): AAAS, ACOXL, ACTN3, ACTR3B, ACVR1B, ADAM15, ADCY4, ADGRF5, ADGRG3, AGXT2, AKT1, ALDH1A3, ALKAL1, ALMS1, AMBRA1, AMHR2, ANKRD27, ANXA1, APBB2, APP, AQP1, ARF1, ARHGEF40, ARHGEF5, ARMC8, ARSA, ASNS, ATAD5, ATG5, ATOH1, ATP2A1, ATP2B2, ATP7A, BAG3, BANK1, BBS2, BCL3, BDKRB2, BMERB1, BMP5, BMP7, BMPR1B, BRCA2, BST2, C2CD3, C2CD5, C5AR1, CA2, CABIN1, CACNA2D1, CACNB2, CAPG, CARMIL1, CASP3, CBL, CCNB1, CD274, CD28, CD34, CD74, CD8A, CD93, CELF5, CENPS, CEP290, CFAP53, CFD, CLDN1, CLYBL, CNOT7, COLQ, CRADD, CRB2, CREB3L3, CUL9, CXCL16, CYB5R1, DACT1, DDIAS, DEFB126, DHCR24, DHFR, DHX40, DLL1, DNAJA1, DOCK5, DRC5, DRD1, DRD3, DVL2, DYDC2, DYSF, EDN1, EDNRB, EEF2K, EGLN1, EIF4B, EIF6, ELOVL6, EMP2, ENO1, EPC2, EPHB1, EPO, ERCC2, ERP44, ESPL1, EVI2B, EXOC4, F3, FABP5, FAM53B, FANCA, FANCF, FAP, FBLN1, FBXO22, FBXW11, FBXW7, FCAR, FES, FGFRL1, FGR, FIS1, FLCN, FN1, FOXA1, FOXJ1, FOXL2, FOXO1, FRK, FSCN1, FSTL4, FYN, FZD7, GABRP, GAS6, GBX2, GDF10, GET1, GHR, GHRHR, GLI2, GPATCH3, GPC1, GPC3, GPER1, GPI, GRHL3, GRIN2A, GRM5, GSK3A, GSTM1, HAUS4, HBB, HBEGF, HCRTR1, HDAC1, HDAC2, HES1, HIF1A, HIP1R, HLA-E, HLX, HMGCS1, HMOX1, HNRNPU, HOMER1, HOXA11, HOXA9, HS6ST1, HSF2, HSP90AA1, HTRA1, IDO1, IL13, IL15, IL16, IL18R1, INPP5K, IRF1, IRGM, ITGAX, ITIH4, ITPR1, KCNA2, KCNA3, KCNG4, KCNJ10, KCNJ2, KCNK15, KIR2DL1, KLC1, KLHDC10, KLHL22, KMO, KPNB1, KRT12, KRTAP9-4, LCK, LEF1, LEP, LGALS9, LOX, LPAR3, LPIN3, LRP12, LRP2, LRP4, LRRC8A, MAD2L1BP, MAGEA2, MAP3K4, MAP4K4, MAPK3, MARCO, MAS1, MBD5, MBOAT7, MDH2, MECP2, MEF2C, MLKL, MMP12, MRPL22, MT1X, MTDH, MTF2, MTFMT, MTIF2, MTOR, MYBPC1, MYO18A, MYRIP, NASP, NCAPG2, NCK2, NCKAP1L, NCOA6, NDOR1, NFYB, NINJ1, NKAP, NKD2, NKX6-1, NME4, NOL10, NOS3, NOX1, NPHP1, NPSR1, NPTX1, NR4A2, NR4A3, NSMCE3, NT5C1A, NTRK3, ODAD2, OPRM1, OR13J1, OR1L3, OR4K13, OR4Q2, OR52K1, P2RX4, P2RY1, PAM, PAPPA2, PARP14, PDE8A, PDGFRB, PDXDC1, PHKG1, PI4KA, PIH1D1, PIK3CD, PIN1, PINK1, PKD2L2, PKP2, PLA2G2F, PLA2G4A, PLA2G6, PLCB2, PLCE1, PLCG2, PLCH2, PLXNA1, PLXNA3, PML, POGZ, POLR2I, POU4F2, PPARD, PPHLN1, PPP1R16B, PPP2CB, PPP3CB, PRDX5, PREX1, PRKCA, PRKCH, PRKCI, PRMT1, PSMD11, PSMD4, PSMD9, PTGER3, PTGS2, PTK7, PTPN6, PTPRC, PTPRJ, PZP, RAB3B, RAC1, RASAL1, RB1, RBM38, RBP2, RCHY1, RHOBTB1, RIMKLA, RIOK3, RMND5B, RNF8, ROBO1, RPL7A, RPTOR, RRAD, RRM1, S100A10, S100A8, S1PR2, SACK1D, SAMSN1, SEC61A1, SEMA6A, SEMG2, SERPINA1, SERPINB4, SHANK2, SIRT3, SIX4, SLAMF8, SLC39A10, SLC44A5, SLC8A2, SLCO2A1, SMPD3, SNX17, SP3, SPDYA, SPI1, SPINK7, SPP1, SPRR2E, SRC, SRGN, SSB, STXBP5L, SV2A, SYMPK, TACSTD2, TAF1, TAOK3, TCAF2, TCF21, TCL1B, TENM3, TGFBR1, TGFBR3, TICAM2, TLR3, TMEM107, TMEM119, TMEM161A, TNF, TNFAIP3, TP53INP1, TRH, TSPAN13, UBA6, UBL5, UBQLN1, USO1, USP17L2, USP47, VAMP2, VAMP3, VAX2, VCX, VDAC2, VPS16, WDR91, WNT3A, XCR1, XRCC6, YWHAH, ZBTB16, ZP4, ZSCAN2
Column: bt-30-1-98-supple2.xlsx-GO_BP-Unnamed_326

Genes (399): ABCE1, ABITRAM, ABL1, ACACB, ACSL3, ACTC1, ACVR1, ADGRB2, ADIPOR2, AGBL4, AIFM1, AKAP6, AKT1, AKT2, ALDH3A1, ALOX15, ALS2, ANKRD1, ANKRD13A, ANOS1, ANXA2, ARFGAP1, ARHGAP44, ARHGAP5, ARSB, ASS1, ATM, ATP2B3, ATP2B4, ATP6V0B, ATXN10, BAG3, BARD1, BCCIP, BCL10, BCL2, BIRC3, BMP6, BMPR2, BNIP3, BRCA1, BRMS1, C1QTNF12, CACNB1, CACNB3, CACNG5, CAMP, CASP3, CASQ1, CBLB, CCNB1, CCNK, CCNP, CD19, CD1A, CD38, CD6, CD81, CDC42EP4, CDK1, CEACAM1, CHMP3, CHMP4A, CLTRN, CNOT10, CNOT11, CNOT7, COQ3, CORO7, CPEB3, CYP4F12, CYP4V2, DDX56, DGAT2, DHFR, DIAPH1, DIXDC1, DKK1, DNAJB13, DOK6, DOT1L, DRD2, DRD4, DUOX1, DUSP1, DVL3, DYNLL1, DYSF, EDN2, EEF1A2, EFNA1, EIF4E, EIF5A2, EMP2, ENPEP, EP300, EPHA2, EPHB2, EPO, EPRS1, ERBB2, ETAA1, EZH2, F8, FAM20C, FANCG, FBLN1, FBXO10, FBXW7, FCER1G, FCGR3A, FFAR1, FGF5, FIGN, FOXA2, FOXD2, FZR1, GABPA, GABRR1, GALNS, GATA3, GCG, GCLC, GCNT4, GDI1, GEMIN7, GGT1, GHR, GHSR, GIGYF2, GLI3, GPLD1, GPR6, GPRC6A, GPSM2, GRAP2, GRIN2C, GSK3B, GSTM2, GSTP1, H1-5, HAMP, HCN2, HCRTR2, HDAC2, HDAC8, HLA-F, HMGB1, HNRNPU, HOXA10, HOXD9, HPN, HPS4, HSF1, HSP90AB1, HSPA1A, HSPA1L, ID1, IFNG, IFT122, IL10, IL17RC, IL18, IL19, ILF3, INHA, IRF3, ISLR2, ITGB1, ITPR2, JAM2, JPH3, KCNA3, KCNA4, KCNB2, KCND1, KCNJ10, KCNK3, KDM1A, KDR, KEAP1, KIF11, KIF22, KIFAP3, KIT, KRIT1, KRT1, KRT13, KRTAP4-1, LATS1, LILRA5, LMO1, LRP1, LRP6, LRRC7, LRTOMT, MAGED1, MAP1A, MAP3K15, MAP3K5, MAP3K7, MDC1, MEA1, MEN1, MET, MGST2, MNX1, MPO, MRI1, MT2A, MTMR4, MTOR, MUC16, MYBPC2, MYL7, NAA10, NAP1L5, NARS1, NCKAP1L, NDNF, NEFL, NFYC, NINJ2, NLRC3, NLRP2B, NME1, NOP53, NOTCH1, NPC1, NPPB, NPPC, NPTN, NPTX2, NR4A1, NRP1, NTN3, NUP155, OBSL1, OGT, OLAH, OR1L1, OR4K13, OR4K17, OR52I1, ORMDL2, OXT, P2RY1, P2RY12, P2RY4, PARP9, PDCD4, PDE12, PDGFRB, PEG10, PFN1, PHF19, PHF8, PHKG2, PHLDB2, PI4KB, PIK3CG, PIWIL2, PKD1, PLA2G5, PLA2G6, PLCB3, PLXNA2, POLR2J, PPARG, PPEF2, PPP1R16B, PPP1R3F, PPP1R9A, PPP2CA, PPP2R3C, PPP2R5C, PPP3CA, PPP3R1, PREPL, PRKAA2, PRKCB, PRKCI, PRKN, PSMD12, PSMD5, PTPRD, PTPRR, RAB4A, RABEP2, RAC2, RAF1, RAP1GAP2, RAPGEF2, RBBP5, RBL1, RBM3, RDH11, RELL2, RNF133, ROCK1, RORA, ROS1, RPL11, RPL3, RS1, RSPH1, RTCB, RXRA, RYR1, SAA1, SART3, SBF1, SEC14L1, SEC31B, SELENON, SEMA7A, SERPINE2, SHH, SHISA7, SIAH2, SIGLEC16, SIRT1, SLC11A2, SLC23A2, SLC25A36, SLC26A4, SLC2A1, SLC35F6, SLC44A4, SLC46A2, SLC8A3, SLCO1A2, SLK, SMG1, SMG6, SMURF1, SOAT1, SOX8, SPINT1, SPIRE1, SPIRE2, SPRR2F, SRC, SRGAP3, SRI, SRPX, ST14, STK11, STOX1, STRN3, SULF2, SWAP70, SYNPO2L, SYT15, SYT3, TACSTD2, TAOK1, TAOK2, TARS3, TBX5, TCTN1, TGFBR2, TH, TIPE2, TLR4, TMEM176B, TNIK, TOGARAM1, TOP2A, TP63, TPCN1, TPH1, TRIM34, TRMT2B, TSG101, TTC19, UBE2Q1, UBR2, UBR5, UNC119B, UQCRQ, USP34, VAMP7, VEGFD, VPS18, VSIR, WASHC2C, WFS1, YEATS4, YIPF6, YWHAZ, ZBTB16, ZBTB7A, ZC3H12A, ZDHHC11B, ZFAND2A, ZFP36, ZFP36L1, ZP3
Column: bt-30-1-98-supple2.xlsx-GO_BP-Unnamed_327

Genes (396): A1CF, ABHD10, ABL1, ABL2, ACAP2, ACSS1, ACVR1, ADAMTS1, ADAMTS15, ADGRV1, ADIPOQ, AGT, AGTR2, AHCY, ALDH3B1, ALS2, AMER2, ANAPC15, ANG, ANXA1, APLN, ARHGAP6, ARHGEF26, ARNT, ARRB2, ASAP3, ATF4, ATG5, ATP2A2, ATP6V1B1, ATP6V1G2, AXIN1, AXL, BAG5, BAIAP2L2, BAX, BCL6B, BCR, BMPR1A, C5, CA2, CACNB4, CACNG4, CALR, CAPRIN1, CAPZA1, CARD10, CASQ2, CBL, CCDC87, CCK, CCL1, CCL5, CCN3, CCNB2, CCNY, CD1B, CD40, CD47, CD74, CD80, CD81, CD83, CDIP1, CEACAM1, CENPS, CHD7, CHRDL1, CLASP2, CLIC5, CNOT6, CORO1C, CRTC1, CST7, CTNNBIP1, CUTA, CXCR3, CXCR4, DACT1, DENND4B, DLG1, DNAJA1, DNAJB9, DPF2, DPF3, DPY19L2, DPY30, DRD3, DSCAML1, DTNBP1, DUSP2, EARS2, EFEMP1, EFNA5, EIF4EBP1, ELANE, ELOVL5, ENC1, ENG, ENPP2, EP300, EPAS1, EPGN, EPHB3, ERBB3, ERCC4, ESR1, F12, F2, F2RL3, FAT4, FBLN1, FBXL20, FBXO9, FCGR2B, FCN1, FERMT1, FFAR2, FGD6, FGF8, FLVCR1, FMN2, FMOD, FOXA1, FOXC2, FOXF1, FOXO3, FOXP3, FRMD7, FYN, G3BP2, GABRR2, GALNT7, GALR1, GCLC, GDF6, GEMIN6, GFAP, GHRH, GLUL, GPR161, GPR35, GPT, GPX1, GSTM3, GSTP1, HAUS2, HBB, HEMK2, HFE, HGF, HIGD2A, HLA-G, HMGB1, HMGCS1, HNRNPU, HOXA11, HOXA5, HOXD10, HPCA, HRAS, HSPA1B, HSPA4, HTT, HYAL2, ID2, IDO1, IFIT1B, IFT54, IGF1, IL18, IL1B, IL33, ILK, INHBA, INHBB, IPO13, IRF4, ITGB2, ITGBL1, ITM2B, ITPR3, JCAD, KAT2B, KCNA4, KCNA5, KCND2, KCNK3, KCNMB1, KIFC1, KLHL17, KLHL6, KLKB1, KNTC1, KPNA1, KRAS, KRT14, KRTAP4-5, LGR5, LHX6, LLPH, LOXL2, LPL, MAN2B1, MAPKAPK2, MAPT, MCEE, MCOLN1, MEAK7, MED1, MEN1, MFAP4, MGST3, MICALL2, MIDN, MIF, MLH1, MLKL, MORC2, MSN, MT3, MTOR, MYBPC3, MYOZ1, NCF1, NCOA6, NCR3, NDOR1, NEURL1, NEUROD1, NFASC, NKAP, NKX6-1, NLE1, NME2, NOC2L, NOD2, NOX1, NPPA, NPR2, NR4A3, NRCAM, NRTN, NTSR1, OBSCN, OCRL, OFD1, OR13C2, OR1J2, OR4K17, OR4N5, OR51D1, OXTR, P2RX2, P2RY2, PAFAH1B1, PCNA, PDGFB, PDGFC, PDGFD, PDZK1, PGLYRP4, PIDD1, PIK3CA, PIP4K2A, PKD2, PKM, PLCB2, PLCG2, PLEKHA3, PLEKHG2, PLEKHG5, PLXNB1, PNMT, PNRC2, POLR2K, PPARA, PPME1, PPP1CA, PPP2CA, PPP2CB, PRKACA, PRKCD, PRKCI, PRKCZ, PSMD10, PSMD13, PSMD6, PTGER4, PTK2B, PTPRC, PTPRE, PYCARD, QSOX1, RAB5A, RAG1, RBL2, RBM4, RELA, RERE, RHOA, RICTOR, RIN3, RMND5A, RPA4, RPF1, RPL26, RPL3L, RPS15, RPS3, RPS6KA1, RRAS2, RYR2, SAG, SCT, SEC16A, SELENOK, SEMA3G, SEMA6A, SEMA7A, SETD1A, SETD3, SETDB1, SFRP1, SFRP2, SHROOM3, SLC12A8, SLC22A6, SLC23A1, SLC2A4, SLC2A8, SLC36A1, SLC39A12, SLC39A4, SLC9A4, SMAD1, SMARCD3, SMC5, SORD, SOX8, SOX9, SPART, SPAST, SPATA46, SPDL1, SPINK4, SPRR2G, SRD5A1, SREBF1, SREBF2, SRF, SRPX2, SSH3, SYK, SYTL2, TAOK3, TBC1D10B, TBC1D9B, TBL1XR1, TBX18, TBX21, TBXA2R, TEAD4, TENM3, TGFBR3, THBS1, TMEM106B, TMEM108, TMEM175, TMSB4X, TNF, TNFRSF19, TNIP2, TOP2B, TOX, TPM4, TRIM72, TRIML2, UBE2V2, UBE2W, UBQLN4, UBR2, UBR5, USP17L2, VAMP8, VPS13D, VTCN1, WASL, WDR91, WHRN, WNT3A, WNT5B, XBP1, ZFP36L1, ZFP36L2, ZNF609
Column: bt-30-1-98-supple2.xlsx-GO_BP-Unnamed_328

Genes (405): ABCA3, ABHD14B, ACTA2, ACVRL1, ADAMTS16, AGO4, AKR1B1, AKR1D1, AKT1, AMBP, AMH, AMIGO1, ANAPC4, ANGPT4, ANK3, ANKH, ANKLE2, ANXA1, ANXA2, APBA1, APBA2, APC, APOE, ARHGAP26, ARHGAP28, ARHGAP44, ARHGDIA, ARID1A, ARK2C, ARRB1, ARRB2, ASAH1, ATAD3A, ATG13, ATP2B4, ATP8A2, ATR, AXL, BAK1, BBS1, BCL11B, BCL6, BIRC2, BMPR2, BRAF, BRCA2, C6orf120, CACNG1, CAD, CADM4, CAPZA2, CARD18, CARTPT, CASP8, CASQ1, CAV1, CBY1, CCDC40, CCL1, CCL2, CCL7, CCND1, CD14, CD1C, CD209, CD27, CD63, CD81, CD86, CDC50A, CDC73, CDK1, CEMIP, CEP89, CERS2, COPS3, CORO1C, CPSF7, CSNK1G1, CTDSP1, CXCL10, DBF4B, DDX25, DEPDC1B, DLG1, DLG4, DMAP1, DMTN, DOT1L, DRD4, DUSP3, EDA2R, EGF, EGR1, EIF2AK4, EIF4EBP2, EIF4G1, ENSA, EP300, EPB41L3, EPCAM, EPG5, EPO, EPPK1, EPS8, ERBB4, ERCC6, F2R, FABP4, FADD, FAP, FBXL17, FBXO6, FBXW7, FCGR2A, FCGR2B, FCN2, FGD1, FGD2, FGF10, FHOD3, FKBP6, FLNA, FMOD, FMR1, FOXA2, FOXD1, FSHR, FUT8, FXYD1, FXYD2, FZD2, GAP43, GATA1, GATA6, GBF1, GCLM, GFI1, GHRHR, GIP, GJB2, GKAP1, GNG5, GPATCH3, GPR37, GPX1, GRAMD1C, GRN, GSTP1, GTF2H1, H2AB2, H3-3A, HAUS4, HCK, HEXB, HEY1, HFE, HGF, HIP1R, HIPK2, HMGA2, HMSD, HMX2, HNF4A, HNRNPK, HOXA11, HOXD13, HPGD, HSPA2, HSPA5, HSPA9, ID4, IDO1, IGSF9B, IL2, ILK, INS, INSR, IRF5, ITGA11, ITM2A, JAK1, JAK2, JPH4, KAT2A, KCNA5, KCNA6, KCND3, KCNMA1, KCNMB3, KCNN1, KCTD5, KDM4A, KIF25, KIF2A, KLK13, KMT2B, KNG1, KPNA2, KRT15, KRTAP4-3, LAT, LEP, LONP1, LPCAT1, LRAT, LRRC55, LRTM1, LSM12, LTA, LTK, MANBA, MAOB, MAPK1, MAPK8IP1, MC1R, MCPH1, MDM2, MED12, MEGF10, MET, MID1, MIEN1, MKI67, MMP19, MMRN2, MNS1, MRPS22, MSTO1, MSX2, MTM1, MTMR2, MXD1, MYF5, MYLIP, NAE1, NAV3, NCBP1, NDST1, NEUROD2, NFASC, NFKBIZ, NKAP, NOC2L, NOTCH1, NPPB, NPR1, NR1H4, NR2F2, NR4A3, NRCAM, NRG1, NRTN, NT5C1A, NTF3, NTRK1, NUFIP1, NUP93, OPA1, OPN5, OR11G2, OR1L6, OR4N5, OSBP, P2RX3, PAPSS2, PCSK1N, PCSK9, PDGFRA, PDGFRB, PDLIM3, PDP2, PDPK1, PEBP1, PFKFB1, PGLYRP4, PIH1D1, PIK3CB, PINK1, PITX1, PKIA, PKLR, PKP1, PLA2G1B, PLA2G3, PLA2G4D, PLAGL1, PLCB3, PLXNB2, PLXNB3, POLR2L, PPARD, PPARG, PPCDC, PPP1R14D, PPP2R1A, PPP6C, PRELID1, PREX2, PRKAA1, PRKACB, PRKAG2, PRKCA, PRKCD, PRKG2, PSMD11, PSMD7, PSME1, PTBP2, PTGFR, PTN, PTPN1, PTPN23, PTPRF, PUS1, RAB7A, RAC1, RAD18, RASGRF1, RBMY1A1, RGN, RILP, RNF8, RPL27, RPL5, RPS6KA3, RRAS, RWDD1, RYR3, S100A13, SAA1, SAMHD1, SCN1A, SCP2, SDF4, SEH1L, SELENOK, SELENOS, SEMA5A, SEMA7A, SERPINA6, SERPINF1, SETD3, SETX, SFTPD, SHANK3, SLC12A9, SLC24A2, SLC30A10, SLC33A1, SLC39A5, SLC7A7, SLC9A1, SMAD4, SMO, SNAP25, SNCAIP, SOAT1, SPARC, SPATA13, SPCS3, SPINK9, SPOPL, SPRR3, SRF, ST14, STAR, STX4, SUPT7L, SUPV3L1, SYBU, SYN1, TBATA, TBK1, TCP1, TESPA1, THEMIS, TLL2, TLR2, TNF, TNFAIP3, TNIK, TNK1, TOR1A, TRAF3, TRAF6, TRAK2, TRIM59, TSC22D3, TSLP, TTN, TVP23B, TWF1, UFL1, UNC5B, UPF2, UTRN, WASHC2C, WNT16, WNT3A, WNT4, YWHAB, ZHX2, ZNF423, ZNF830
Column: bt-30-1-98-supple2.xlsx-GO_BP-Unnamed_329

Genes (400): A2M, AASDHPPT, ABL1, ABR, ACER2, ACVR2A, ADAMTS17, ADGRB3, ADIPOQ, ADNP, ADTRP, AGFG1, AGT, AKT2, ALAD, AMH, ANKRD1, ANO3, ANXA2, ANXA3, APAF1, APOL1, ARG1, ARHGAP15, ARHGAP39, ARHGEF5, ATP4A, ATP8B1, AURKA, B4GALT1, BBS2, BCL2, BDKRB1, BICD1, BMERB1, BMP10, BMP7, BNIP3L, BRAF, BRDT, C9orf72, CACNG8, CACTIN, CAMK1, CAMK2A, CAND2, CAPZB, CARD10, CASP9, CASQ1, CASQ2, CAT, CCL1, CCL11, CCL3, CCN3, CCNB1, CD1D, CD28, CD40LG, CD9, CDC42, CDK1, CDY1B, CELSR3, CEP19, CHST3, CLEC12B, CXCL10, DAZAP2, DDX54, DLGAP5, DMAC2L, DMD, DMRT1, DNAAF2, DNM3, DOCK5, DONSON, DPF1, DUSP4, E2F1, EFNA1, EFR3A, EHD4, EIF4A3, EIF4G1, EIF5, ENDOU, EPHA1, ERBB2, ERCC1, ERCC2, ERN1, ESRP2, F2RL1, FANCA, FBLN1, FBXO5, FBXO6, FCGR2B, FCN3, FEN1, FER, FGD2, FGF13, FGF8, FLRT3, FNIP1, FOSL1, FOXO4, FXYD3, FZD4, GATA2, GHSR, GNG2, GNMT, GPC1, GPR174, GPS2, GPX4, GRM5, GTPBP3, GUCY1B1, H2AB1, H2AZ1, H3-3A, H3-3B, HCK, HECTD4, HEY2, HFE, HIF1A, HLX, HNF4G, HNRNPU, HOXB1, HOXB4, HPCA, HPGD, HRAS, HSF1, HSPA5, HSPA8, HSPD1, HTR2A, IFT140, IFT57, IGL, IL1B, IL33, IL36B, IL4, INPP5D, IPO5, IQSEC1, IRAK1, IRF7, ITCH, JAK2, KARS1, KCNA6, KCNA7, KCNE1, KCNQ2, KDM5A, KDR, KIAA1217, KIF1B, KIF22, KIF3C, KRTAP10-4, KRTAP4-2, LATS1, LAX1, LCK, LGALS9, LIMCH1, LRRK1, LTF, LURAP1L, LYN, MAG, MAGED1, MAOB, MAP4K4, MAPK1, MAPK3, MAPK8, MAPT, MAST2, MCL1, MCM10, MEF2C, METAP1, MGAT3, MGMT, MIF, MMP11, MPV17L, MT3, MUC19, MUSK, MX1, MYF6, MYLIP, NCK1, NEUROG1, NHLRC3, NLGN3, NOG, NOS1AP, NOX4, NPHS1, NPPC, NPY2R, NR6A1, NRG1, NRK, NRP1, NTF3, NTF4, NTRK1, OPHN1, OPRM1, OR11G2, OR11H7, OR52A5, OR5C1, P2RX1, P2RX4, P2RX6, PAN3, PANK2, PARG, PCID2, PDE4B, PDE4D, PDXP, PFKFB2, PFN1, PGP, PHIP, PIK3CD, PKD2, PKM, PLA2G1B, PLA2G2A, PLA2G2F, PLAA, PLCB4, PLK1, PLXND1, PON1, POT1, POU4F1, PPARG, PPP1R3E, PPP2R5B, PREX1, PRKAA1, PRKAA2, PRKACG, PRKAG2, PRKCA, PRKCE, PRKCG, PRKCH, PRKCI, PRKN, PSMD12, PSMD6, PSMD8, PSME2, PTGDR, PTGIR, PTK2, PTPRG, PTPRK, PXT1, PYGO2, RAB27A, RAC1, RAC2, RAP1GDS1, RAPGEF2, RASAL1, RASAL3, RBM25, RBM27, RBX1, REST, RGCC, RHOD, RIMBP3B, RIMS2, RND2, RNF121, ROR2, RPL3, RPL35A, RREB1, RRN3, RTEL1, RTKN2, RTP5, RUVBL1, S100A1, SAV1, SCARA3, SCN1B, SDR16C5, SEC14L1, SEMA5A, SERPINH1, SF3B6, SH3BP1, SIGLEC10, SIN3A, SIPA1L3, SLC26A2, SLC39A6, SLMAP, SMAD2, SMAD3, SMAD7, SMAP1, SMG1, SMR3A, SNAI1, SNAI2, SNAP23, SNCA, SORCS3, SORL1, SPATA19, SPDEF, SPINK8, SPINT1, SRF, SSTR5, STAT1, STAT5B, STK39, STRADB, SULT1E1, SYP, SYT17, TENM2, TEP1, TGFB1, THUMPD2, TIGD5, TIPIN, TIPRL, TMEM259, TMEM38A, TNFAIP3, TNFRSF14, TNFRSF1B, TNFSF11, TNNC1, TNRC6C, TP53, TP53INP2, TPCN2, TRAF6, TRIB3, TRIM2, TRIML1, TRPC4AP, TRPM4, TSKU, TTBK1, TTC21B, TUFT1, TUT4, TWIST1, UBE2NL, UHRF1, UQCC1, USF3, VAMP2, VASH1, VCP, VPS35, VTCN1, WASHC2C, WDR33, WRNIP1, WWTR1, YWHAE, ZBTB1, ZBTB7B, ZFP36L1, ZMIZ1, ZNF580, ZNF703, ZNHIT6, ZSWIM5
Column: bt-30-1-98-supple2.xlsx-GO_BP-Unnamed_330

Genes (398): ABCA3, ACE2, ACSM3, ACTR3C, ADAMTS18, ADGRB1, AGTR2, AGXT, AIFM1, AKR1B1, AKT1, ALX4, AMIGO1, ANGPTL3, ANXA1, ANXA2, ANXA5, AOC1, APBA2, APBB1, APOB, APPL1, AR, ARG2, ARHGDIB, ASL, ATAD5, ATAT1, ATOH8, ATP2A1, ATP2A3, ATP4B, ATP5IF1, ATP5PF, ATP6V0A1, ATRX, ATXN1L, ATXN3, AURKC, BAD, BAHD1, BECN1, BGLAP, BIRC3, BMP15, BMP4, BRCA2, BRK1, BRWD3, C4BPA, C6orf89, CACNG7, CAMK2D, CASP2, CASQ2, CBR4, CCDC88A, CCL2, CCL3, CCL3L1, CCL5, CD1A, CD1E, CD34, CD44, CD46, CD68, CD80, CDK1, CLDN18, COPS2, CTDP1, CXCL12, CXCL17, CYFIP2, DHX38, DICER1, DMTN, DNA2, DNAH5, DUOXA2, DUS2, DUSP5, DVL1, DYNC2I1, EEF2K, EGFR, EHD2, EHHADH, EIF4E3, EIF4G2, ELANE, EPB41L3, EPGN, EPHA3, ERBB2, ERBB4, EREG, ESR1, ESR2, F11R, F3, FANCD2, FBF1, FBH1, FBN1, FBXL8, FBXO4, FBXO5, FCER1G, FCGR3B, FES, FGA, FGF12, FGFR1, FIBP, FLII, FLNA, FLOT2, FLRT2, FMR1, FOXJ1, FOXM1, FRMPD1, FZD9, GAL, GAL3ST1, GAS1, GATA3, GDF15, GHSR, GJA3, GJB3, GLRA1, GPER1, GPI, GPR12, GPR32, GPR65, GPRC5D, GSK3A, GSKIP, GXYLT1, H3-3B, H3C15, HAS2, HAUS7, HEYL, HIF1A, HIPK2, HIRA, HMGB1, HMGB2, HNMT, HOXB2, HRG, HRH1, HRNR, HSF1, HSP90AA1, HSP90B1, HTR2B, HTRA2, IFI27, IFT54, IGLL1, IL37, IL4, IL6R, INAVA, INCA1, INPP5F, IRAK2, IRF1, IRF3, ISL1, ISLR2, ITFG2, ITGA6, JAK3, KAT6A, KCNA10, KCNAB1, KCNAB2, KCNQ3, KEL, KIF11, KIF14, KLF4, KPNB1, KRTAP10-6, KRTAP3-3, LCN2, LIF, LIG1, LPIN1, MAGI2, MAP1A, MAPK10, MAS1, MCM7, MED1, MEGF10, METTL14, MFN2, MGST1, MID1, MIF, MOS, MPC2, MT-ND3, MTSS1, MX2, MYH3, MYH6, MYO3A, MZT1, NALF2, NAPB, NAPG, NCKAP1L, NCOA3, NDEL1, NDUFS7, NEGR1, NFATC4, NFE2, NOD2, NOP53, NOS1AP, NPPA, NPR1, NPRL3, NR4A3, NRK, NSFL1C, NTF4, NTRK2, NTS, NUCLEOLIN, NUP210L, NUP54, OGT, OR11H4, OR11H7, OR1D2, OR1K1, OR51B6, OXSR1, P2RX3, P2RX7, P2RY1, P2RY8, PABPN1, PAGR1, PAX6, PDE4D, PDGFA, PFDN2, PFKFB3, PGF, PGLYRP1, PHLDB2, PHOX2B, PIK3CG, PIWIL3, PLA2G4A, PLAU, PLCD1, PLN, PLRG1, POR, PPAT, PPP1CA, PPP1CC, PPP2R1A, PPP2R5C, PRKAA2, PRKCB, PRKCD, PRKCG, PRKCI, PRKCQ, PRPSAP2, PSMD13, PTGER1, PTH, PTPN6, PTPRM, PTPRN, PUSL1, RAB27B, RABGAP1, RAC2, RAD51, RARRES2, RDX, RGN, RHOT1, RICTOR, RIPK2, RIPPLY1, RNF167, RNF26, RNF40, RPL4, RPL7, RPS2, RRAGD, RRP1B, RTKN, RTN4, RUNX1, RYK, SCARF1, SCN2A, SCRIB, SEMA7A, SERPINB7, SERPINE3, SERTAD1, SESN1, SETD2, SHANK3, SHH, SKP1, SLC27A6, SLC34A1, SMAD3, SMAD7, SMG9, SMO, SNCG, SNX6, SNX9, SORL1, SOX1, SPIRE1, SPP1, SPRED2, SSC5D, SSH1, ST14, STAT2, STAT5B, STC1, STC2, STIMATE, STK26, STK3, STOX1, STRA6, STRBP, STX1A, SUFU, SULT1A2, SV2C, SYK, SYNGAP1, SYNPO2L, SYT1, SYT3, TAS1R2, TBC1D2B, TBC1D32, TDRD6, TENM4, TGFB2, TIGAR, TLX2, TMSB4Y, TNFSF4, TNNI1, TP53BP1, TP53INP2, TRERF1, TRIM63, TRIM68, TSEN2, TSG101, UBA52, ULK2, UQCC2, USP22, USP47, USP50, VAMP8, VANGL2, VAX2, WASF1, WEE2, WNT4, WNT5A, WWTR1, XRN1, YWHAG, ZC3H12A, ZSWIM6
Column: bt-30-1-98-supple2.xlsx-GO_BP-Unnamed_331

Genes (399): ABCA12, ABCB1, ABCG8, ABRAXAS2, ACAD9, ACOD1, ADAMTS19, ADGRL1, ADIPOQ, AGO1, AGTR2, AHI1, AHNAK, AKT1, ALKBH1, ANGPT1, ANKRD11, ANPEP, ANXA1, ANXA6, APC, APCS, ARHGDIG, ARHGEF28, ARPC5L, ARRB1, ARRB2, ASAH1, ATP6AP1, ATP7A, AURKA, BDNF, BIRC2, BLOC1S5, BRAT1, BSG, BTG4, CACNG6, CAPN3, CASP4, CASQ2, CATSPERB, CCDC85C, CCDC88C, CCL19, CCL3, CCL4, CCNF, CD1B, CD40, CD47, CD86, CDK5RAP2, CEACAM1, CEP192, CFAP74, CFH, CHD9, CHMP5, CLEC4D, CNOT6, CORO1B, CRTC2, CUL4B, CXCL9, CYFIP1, CYP26B1, DCP1A, DDIAS, DEPDC5, DGKI, DHDH, DHX35, DMTN, DNAH8, DNAJA1, DNAJB5, DUSP6, DYNC1H1, DYNLT2B, ECH1, EGR1, EIF2AK3, EIF5, ENC1, EPHA2, EPHA4, ERBB4, ERCC2, ERCC3, ESPN, ESRRA, ESRRB, F2, F7, FA2H, FBXO3, FBXO4, FBXO48, FBXW7, FCGR2B, FCN1, FEZF2, FGA, FGB, FGF13, FGF22, FGFR2, FIP1L1, FKBPL, FLG2, FLNA, FLRT1, FOXA1, FOXG1, FOXO1, FYN, GAB1, GIP, GJA5, GJA8, GLI1, GLRA2, GMPR, GORAB, GPLD1, GPX1, GRN, GSK3B, GSPT1, HACL1, HADHA, HAS1, HCK, HEXB, HIP1, HMGA2, HMGB2, HNRNPA2B1, HNRNPD, HOXA2, HOXB3, HOXD3, HRAS, HS6ST1, HSF2, HSPD1, HTR2C, HVCN1, HYAL2, IFIH1, IFT74, IGSF9, IGSF9B, IKBKB, IL10, IL12B, IL36A, IL4, INPP5K, INTS5, IRF1, IRF3, IRF4, IRF7, ISL1, ITGAV, JUNB, KCNA2, KCNA7, KCNB1, KCNE2, KCNF1, KCNH5, KCTD9, KDM1B, KIF14, KIF5A, KIFC1, KISS1, KMO, KMT5C, KRT1, KRTAP10-7, KRTAP2-4, LACRT, LAMTOR2, LATS1, LBP, LETM1, LGR4, LIG3, LRRC4C, LYN, MACIR, MAGEC2, MAGI2, MAP1B, MAP1LC3A, MAP1S, MAPK8, MARCO, MBIP, MBP, MBTPS1, MDFIC, MDM2, MEF2C, MFRP, MIF, MPDU1, MPO, MRE11, MRPL47, MUC20, MYD88, MYH6, MYL2, MYLK2, MYO1C, NALCN, NAPA, NCCRP1, NCDN, NCOA1, NDEL1, NDOR1, NDUFA7, NEDD4L, NEURL1, NFE2L2, NLGN3, NLRP14, NOG, NOS1, NPPA, NPPC, NPR2, NR2F2, NR4A3, NSMF, NTRK1, NTRK3, NUP58, OCA2, OGN, OPRL1, OR11H4, OR2A5, OR51M1, OR5AU1, OTX2, OXSR1, P2RX4, PAFAH1B1, PALLD, PARG, PCTP, PDCD1LG2, PDCD5, PDE8A, PENK, PFKFB4, PFN1, PGAP1, PHPT1, PIGW, PIK3C2A, PIK3R1, PIK3R3, PINK1, PLA2G5, PLAUR, PLCL1, PLPP3, PLXNA4, PML, PNPLA8, POF1B, POU1F1, PPP1CB, PPP1R15A, PPP1R9A, PRAME, PRIM1, PRKAB1, PRKAG3, PRKCA, PRKCD, PRKCE, PRKCH, PRKCZ, PRKD1, PRMT2, PRMT7, PRNP, PROX1, PRRX1, PSMD9, PSME1, PTCH1, PTGER2, PTGER4, PTHLH, PTK2, PTK2B, PTN, PTPN11, PTPN22, PTPRJ, PURA, PXN, RAB3GAP2, RAB5C, RAD52, RAG1, RAP1A, RAP1GAP2, RASIP1, RBM15, RENBP, RFPL1, RGL1, RGS2, ROCK1, ROCK2, RPL5, RPL7A, RPS6, RSAD2, RSPH9, RTKN2, SCD, SCN2B, SEMA3E, SEMA5B, SETDB1, SH3RF3, SIAH2, SIDT2, SIN3A, SIRT1, SLC11A1, SLC11A2, SLC22A6, SLC24A5, SLC2A8, SMAD4, SMARCAD1, SMARCC1, SNCA, SNPH, SNX6, SPART, SPATA31C1, SRC, SREBF1, SREBF2, SRF, SSH2, STAT5A, STAT6, STK3, STK4, STX3, SULT1A1, SUPT6H, SYNJ2BP, SYT4, TCF7L2, TERF1, TGFBR1, TKFC, TMEM38B, TNFRSF18, TNFRSF4, TNFSF14, TNNI3, TNNI3K, TNPO1, TOR1A, TRAF1, TRH, TRIM2, TRIM67, TRPV4, TSC1, TWIST1, TYW3, UACA, UBASH3B, UBB, UPF2, WASL, WNT7A, YWHAH, ZEB2, ZFP36L1, ZNF593
Column: bt-30-1-98-supple2.xlsx-GO_BP-Unnamed_332

Genes (400): AATF, ABCB4, ABL1, ACSBG1, ACTR3B, ACVR2B, ACVRL1, ADGRB1, ADGRG3, ADIPOQ, AHR, AICDA, ANKRD17, ANLN, ANXA1, ANXA5, APEX1, APLNR, ARHGAP25, ARL6, ASNS, ASXL1, ATP2B1, ATP5IF1, ATP7A, ATXN3, AURKC, AVP, BAIAP2L2, BBS4, BCOR, BIRC3, BPY2B, BRIP1, C2CD4B, C5AR2, CALR, CAMK1, CARD9, CASK, CAV1, CCL3, CCL4, CCL5, CD1C, CD276, CD36, CD40LG, CD46, CD9, CDC6, CDK5R1, CFHR1, CFLAR, CHMP1B, CLIC4, CNOT11, COX18, CTU2, CX3CL1, CXCL8, CYB5R4, CYP4F2, DECR2, DKK4, DOCK8, DRG1, DUSP7, DYNC1H1, DYNC1I2, DYRK4, ECT2, EIF5A, EMSY, EPHA1, EPHA5, EPHA8, ERCC6, EREG, ESRRB, ESRRG, EXO1, EXOSC4, F12, F2R, FAF2, FBN2, FBXO5, FBXO7, FCGR2B, FCN1, FGB, FGD1, FGD2, FGFR1, FHDC1, FIGNL1, FLCN, FLNB, FOXA1, FOXC2, FOXO3, FSCN1, FXYD7, GAS6, GDPD1, GJA1, GJB2, GLDC, GLI2, GNA11, GNL3, GPR17, GPR33, GPR4, GRB2, GRN, GSK3A, GSR, H2BC21, HADH, HAS2, HCLS1, HDAC4, HEMK2, HIF1A, HNRNPC, HNRNPD, HNRNPU, HOXA5, HOXB4, HPRT1, HRAS, HSF1, HSPA1A, HSPA1L, HTR2A, HTT, IAPP, IFNE, IFT172, IKBKE, IL10RA, IL18, IL21, IL26, IL36B, INKA1, INPP5D, INTS14, IRF5, ISG20, ITGA2B, ITGA4, ITGA5, ITGB6, JRK, KARS1, KCNA10, KCNA5, KCNC1, KCNG1, KIF5B, KLF7, KLK6, KNG1, KPNB1, KRTAP10-9, LAIR1, LCK, LDHD, LGALS1, LIG4, LIMS1, LMOD2, LPIN1, LRP1, LTN1, LY86, MAD1L1, MAFG, MAP2, MAP3K13, MAPK1, MAPK11, MAPK8IP2, MAPK8IP3, MCCC2, MDK, MDM4, MICAL1, MIF, MKKS, MLLT6, MMD2, MPEG1, MRAP, MSN, MUC20, MYADM, MYH7, MYO5A, MYOD1, MYPN, NGEF, NGF, NKAPL, NMD3, NOG, NOS2, NPM1, NPPB, NPTN, NPY1R, NR4A3, NRBF2, NSUN2, NT5E, NTRK2, NUPR1, ODAD2, ODF2, OGT, OMG, OPA3, OR2A7, OR4M2, OR51Q1, OR5AU1, OXT, P2RX4, P2RX7, PAN3, PCSK5, PDCD1LG2, PDE1B, PFKM, PFN2, PGAM2, PHLDB2, PIGW, PIK3CD, PKM, PLCB2, PLCG1, PLD1, PLEKHF1, PLPP3, PLXNB2, PPARD, PPM1D, PPP1CC, PPP1R9B, PPP2R5B, PPP3CC, PPRC1, PRAMEF5, PRDX5, PRKAB2, PRKCD, PRKCE, PRKCQ, PRKDC, PRKN, PRMT1, PRNP, PROZ, PRR5, PSAP, PSEN1, PSMD10, PSME2, PTEN, PTGER3, PTH1R, PTPA, PTPRC, PTPRK, PYCR1, RAB11A, RAB17, RAB1A, RAC1, RANGRF, RARA, RASA1, RASAL1, RB1, RDH8, RET, RGS2, RGS4, RHOA, RIMS1, RIMS3, RINT1, RLN2, RNF185, ROBO4, RPL10, RPS7, RTRAF, RUFY3, RWDD3, S100A7, S100A8, SBNO2, SCIN, SCN3A, SDR16C5, SEC13, SELENOS, SEMA6A, SETD2, SF3A2, SH2D1A, SHANK3, SHTN1, SIPA1L1, SIX4, SKIC8, SKP2, SLC29A2, SLC39A1, SMAD5, SNX3, SOCS5, SOCS7, SOD1, SORCS3, SOS1, SOX18, SOX2, SPINK14, SREBF2, SRF, SSH1, SSTR4, STARD13, STAT5B, STC1, STK4, STX4, SUFU, SULT1A3, SUV39H1, TAB2, TBXT, TCAP, TCF15, TCF7L2, TCP1, TELO2, TERF2, TESC, TGFB1, TGFBR2, TICRR, TLK1, TLX2, TMEM119, TMEM38A, TMEM59, TNFRSF11B, TNFSF15, TNFSF8, TNNT2, TOR1A, TRADD, TRAF2, TRERF1, TRPC6, TRPM4, TRRAP, TSC2, TYW5, UBA5, UBC, UBR4, UCN, UFD1, UFM1, UFSP2, USP22, USP25, VEGFD, WNT3, WNT3A, WNT7B, XCL1, XRCC6, YOD1, YWHAZ, ZC3H11A, ZC4H2, ZDHHC20, ZFPM2, ZNF536, ZNF830, ZSWIM5
Column: bt-30-1-98-supple2.xlsx-GO_BP-Unnamed_333

Genes (391): ABCD1, ABRAXAS2, ACOT1, ACSF3, ADGRB1, ADGRE2, ADGRG1, AGXT, AIRE, AKT1, AKT2, ALLC, ANG, ANXA3, ANXA6, AP3D1, APPL1, ARF1, ARHGAP35, ASPHD1, ATP11B, ATP2A2, ATP2B2, ATP5PO, ATP6V0A1, AURKA, BAG6, BAMBI, BBS9, BCAR3, BLK, BLM, BMP10, BMP4, BPY2C, BRAF, C15orf62, C1QTNF12, C4BPB, CALCR, CAMK1, CAMK2N1, CAPG, CAPN2, CARTPT, CASQ2, CAV1, CAV3, CBFB, CCL19, CCL5, CCL7, CD1D, CD276, CD34, CD36, CD74, CDC20, CDC42, CDC6, CDK19, CDK5RAP1, CELA2A, CENPW, CEP57, CFHR2, CPNE5, CX3CL1, CXCR1, CYP26B1, DBNL, DCAF5, DCUN1D4, DEFB104B, DIS3L2, DKK3, DNAJA1, DNAJB2, DNM2, DOHH, DRC2, DUSP8, DYNC1LI2, EGR3, EIF2D, ELANE, ELAPOR1, ENG, ENTPD5, EPGN, EPHA4, EPHB2, ERBIN, ERG, ERO1B, ESRRG, ETS1, FABP4, FBP1, FBXL20, FBXO4, FBXO5, FBXW5, FETUB, FGF10, FGF2, FGF8, FHOD3, FKBP1B, FKTN, FLT1, FOXL1, FOXO3, FXYD6, FXYD7, FYN, GAPDH, GCNT3, GDF2, GDPD5, GGA1, GGPS1, GIGYF2, GLI3, GNA12, GNAQ, GPR18, GRIP1, GRXCR1, GSS, HADHA, HAUS2, HCLS1, HDGF, HES1, HGF, HIP1R, HNRNPD, HNRNPK, HORMAD1, HOXA2, HOXA7, HOXB5, HRC, HSD3B1, HSPA1B, HSPA2, IBTK, ICAM1, IL33, IL37, ILK, IMPACT, INPP5J, INS, IQGAP1, IRAK1, ISLR2, ITGA2, ITGA4, ITGAL, ITGAV, ITGB8, ITM2A, JAK2, JPH3, KANK1, KANK3, KAT2A, KCNB1, KCNC2, KCNH1, KCNMB4, KIAA0319, KIF13A, KISS1, KLRK1, KRTAP10-1, LCP2, LHX3, LILRA4, LLGL2, LMOD1, LRP1, MAD2L1, MAEL, MAG, MAP3K9, MAP6, MAPK3, MAPK6, MARK2, MCAT, MECP2, MED1, MED21, MEN1, MIB1, MIIP, MKS1, MLH1, MME, MMP9, MPIG6B, MRAP, MS4A2, MTHFD2L, MTM1, MYH9, MYO18A, MYO1B, MYOD1, NAGPA, NANOS2, NDFIP1, NEDD4L, NGFR, NIPBL, NKAIN1, NLE1, NLRP12, NOG, NPSR1, NR1H2, NRCAM, NREP, NSDHL, NTRK3, NUBP1, NUP43, OMD, ONECUT2, OPA1, OPRM1, OPRPN, OR4F6, OR4M2, OR51I1, OTOR, OXTR, P2RY1, PACSIN3, PAG1, PANK1, PARD3, PAX5, PCM1, PDE2A, PDE8B, PDGFB, PDILT, PDK3, PDXK, PDZD2, PELI1, PFN1, PGAM1, PHEX, PHF1, PHGDH, PICALM, PIEZO1, PIK3R1, PILRB, PINK1, PLA2G2F, PLA2G6, PLAT, PLCB3, POM121, POU3F2, POU5F1, PPP1R1A, PPP2R1A, PRAMEF9, PREX1, PRIM2, PRKAA1, PRKACA, PRKAG1, PRKCE, PRKD1, PRKG1, PROK2, PRXL2C, PTAFR, PTGR3, PTPRJ, PTPRM, PTTG1IP, PYCARD, RAB11A, RAB5A, RAB7B, RAC2, RAPGEF1, RARA, RBM3, RELN, RFX6, RGS4, RGS8, RHOG, RNH1, ROCK1, RPL10A, RPL11, RPL7, RPS8, RUNX1, S100A9, SCGB1A1, SCN4A, SDK1, SELENOK, SEMA6A, SFPQ, SH3BP4, SIRT2, SIX4, SLA2, SLC25A3, SLC25A4, SMAD3, SMAD7, SMARCC1, SMG7, SMURF1, SNX10, SNX4, SOCS3, SORBS2, SORL1, SOS1, SOX9, SP1, SPDL1, SRP9, SS18L1, STAR, STAT6, STK11, STXBP1, SULT2A1, SV2A, SYCP1, SYCP3, SYMPK, SYNJ2BP, TADA2A, TAL1, TCF15, TERT, TFDP1, TGFB1, TGFBR3, THBS1, THEM5, TIFAB, TLX2, TMEM67, TMSB10, TNFSF12, TNPO1, TP73, TRAF3, TRIM27, TRIM36, TRPM7, TSC1, TSKS, UBAC2, UBE2K, UBE2L5, UMODL1, UNC5CL, URM1, USP24, USP33, VANGL2, VIP, WASL, WNT4, WNT5A, XAB2, XKR6, XRN2, YWHAZ, ZPR1, ZSWIM6, ZWILCH
Column: bt-30-1-98-supple2.xlsx-GO_BP-Unnamed_334

Paper: PMC8724844 (part 90 of 138)
